Paper: PMC10601123
Gene lists read by software from the paper's tables and supplementary files (Rummagene). Names were converted to human gene symbols, whatever the organism studied; row order is not kept.

Column: 12920_2023_1678_MOESM3_ESM.xlsx-drugCor-Supplementary_Table_S2_Drug_sensitivity_analysis_of_metabolism-associated_model_genes_based_on_the_CellMiner_database
Caption: association of 10 model gene expressions with IC50 for each drug type (Supplementary Table **S2**)  Additional file 3: Supplementary Table S2. Drug sensitivity analysis of metabolism-associated model genes based on the CellMiner database
Genes (10): SCD, HSD17B1, SERPINB7, EGR1, PDGFRA, TSPAN7, PLOD1, AHCY, ATP6V1B1, PYCR1
